Source: Rummagene, which extracts columns of genes from supplementary tables. Genes are given as human symbols even where the study used another organism, and not in the table's order.

Genes (37): CDH2, CXCR4, EGR2, EMX1, EMX2, EN1, FOXG1, GAPDH, GATA6, GBX2, GFAP, GSC, GSX2, HOXB2, HOXB4, ISL1, LAMA3, LHX1, LHX2, LHX3, LIX1, LMO3, MAP2, MEIS2, MIXL1, NANOG, NR4A2, OTX2, PAX6, PITX3, POU5F1, RAX, SIX6, SOX1, SOX17, TBXT, VSX2
Column: supp_gkt567_nar-03181-x-2012-File010.pdf-0-NAME
Caption: Supplementary Data

Paper: PMC3763550
